Paper: PMC12058902
Source: Rummagene, which extracts columns of genes from supplementary tables. Genes are given as human symbols even where the study used another organism, and not in the table's order.

Column: fonc-15-1444670.nxml-Table_3-Characteristics; DataSheet9.xlsx-Sheet1-Characteristics; DataSheet10.xlsx-整理-Characteristics; DataSheet10.xlsx-原始-Characteristics
Genes (6): BRINP2, JCHAIN, OCA2, PAEP, TRAT1, VAT1L

Column: DataSheet3.xlsx-POS-FDR-Query
Genes (2130): A1BG, AAAS, AAMDC, AAMP, AAR2, AARS1, AARS2, AARSD1, AATF, ABCA2, ABCB5, ABCB6, ABCB8, ABCC10, ABCD1, ABCF1, ABCF3, ABHD11, ABHD12, ABHD14A, ABHD14B, ABHD16A, ABHD16B, ABHD17A, ABHD4, ABI3, ACAA1, ACADS, ACCSL, ACD, ACO2, ACOT1, ACOT2, ACOT7, ACOT8, ACP2, ACP5, ACSF3, ACSS2, ACTA2, ACTB, ACTG1, ACTL10, ACTMAP, ACTR1A, ACTR5, ACY1, ADA, ADAM15, ADCK1, ADCY9, ADIPOR1, ADISSP, ADPRS, ADRM1, AEBP1, AEN, AGFG2, AGPAT1, AGPAT2, AGPAT3, AGTRAP, AHCY, AHSA1, AIP, AK1, AKAP8L, AKR7A2, AKT1, AKT1S1, ALDH16A1, ALDH3B1, ALDOA, ALG1, ALG12, ALG3, ALG8, ALKBH4, ALKBH5, ALKBH6, ALKBH7, ALX1, AMBN, AMDHD2, ANAPC11, ANAPC2, ANG, ANGPTL6, ANKRD39, ANKRD53, ANKRD54, ANKRD9, ANO10, ANTKMT, ANXA5, AP1B1, AP1M1, AP2A1, AP2A2, AP2M1, AP2S1, AP3D1, AP3S2, AP5S1, AP5Z1, APBA3, APEH, APEX2, APOBEC3C, APOC1, APOE, APOO, APRT, ARAP1, ARAP3, ARF1, ARF3, ARF5, ARFGAP1, ARFGAP2, ARFRP1, ARHGAP17, ARHGAP31, ARHGAP39, ARHGDIA, ARHGEF1, ARHGEF11, ARHGEF18, ARHGEF39, ARL2, ARL6IP4, ARL8A, ARMC5, ARMC6, ARMC7, ARPC1A, ARPC1B, ARPC4, ARRB1, ARSA, ARSI, ARSL, ASB2, ASCC2, ASL, ASPHD1, ASPNAT, ASPSCR1, ATAD3A, ATF6B, ATG101, ATG2A, ATG4B, ATG4D, ATG9A, ATIC, ATN1, ATOH8, ATOX1, ATP13A1, ATP13A2, ATP1A1, ATP5F1D, ATP5MC1, ATP5MC2, ATP5PD, ATP6AP1, ATP6V0A1, ATP6V0B, ATP6V0C, ATP6V0D1, ATP6V0E1, ATP6V1B2, ATP6V1E1, ATP6V1F, ATPAF2, ATRAID, ATXN2L, AUP1, AURKAIP1, AVPI1, AXIN1, B3GALT4, B3GAT3, B4GALT2, B4GALT3, B4GALT7, BABAM1, BABAM2, BACC1, BACE2, BAD, BAG6, BAIAP2, BAIAP2L2, BAK1, BAMBI, BANF1, BATF2, BAX, BBLN, BCAN, BCAP31, BCKDK, BCL2L1, BCL2L12, BCL2L13, BCL7C, BCS1L, BEST1, BGLAP, BICRA, BIN3, BIRC7, BLOC1S1, BLOC1S3, BLVRA, BLVRB, BOLA2, BOLA3, BORCS5, BORCS6, BRAT1, BRF1, BRI3, BRI3BP, BRMS1, BRSK2, BSCL2, BSG, BTBD2, BTBD9, BTD, BUD23, BYSL, C10orf90, C11orf24, C11orf68, C12orf57, C19orf25, C19orf47, C19orf53, C19orf73, C1QA, C1QL4, C1orf122, C1orf56, C2CD4D, C6orf136, C6orf47, C8orf58, CA14, CABIN1, CABLES1, CABLES2, CACFD1, CACNA1H, CAD, CALM3, CAMK2N2, CAMTA2, CAPN15, CAPN3, CAPN5, CAPNS1, CAPZB, CARM1, CASKIN2, CAVIN3, CBX4, CBY1, CC2D1B, CCDC106, CCDC107, CCDC124, CCDC134, CCDC159, CCDC167, CCDC22, CCDC24, CCDC51, CCDC61, CCDC71, CCDC85B, CCDC86, CCDC9, CCDC97, CCHCR1, CCND3, CCNK, CCS, CCT3, CCT7, CD22, CD2BP2, CD320, CD63, CD68, CD81, CD99, CD99L2, CDC34, CDC37, CDC42EP5, CDH4, CDIP1, CDIPT, CDK11B, CDK16, CDK2, CDK2AP2, CDK4, CDK5, CDK9, CDPF1, CDS2, CEACAM1, CEACAM20, CEMP1, CENPB, CENPM, CEP170B, CERCAM, CERS2, CFAP410, CFL1, CHAC1, CHADL, CHCHD10, CHCHD5, CHCHD6, CHID1, CHKB, CHLSN, CHMP2A, CHMP4B, CHMP6, CHPF, CHRND, CHST10, CHST12, CHST14, CIAO2B, CIAO3, CIB1, CIMAP1D, CINP, CISD3, CITED1, CIZ1, CLCN7, CLDN14, CLEC16A, CLIC1, CLK3, CLN3, CLN6, CLPB, CLPP, CLPTM1, CLPTM1L, CMTM7, CNNM3, CNOT3, CNP, CNPPD1, CNPY2, CNPY3, CNPY4, COA3, COA4, COASY, COG1, COG4, COLGALT1, COMMD1, COMMD4, COMMD7, COMMD9, COMT, COPE, COPG1, COPRS, COPS6, COPS7A, COPZ1, COQ6, COQ8B, CORO1B, COTL1, COX17, COX5B, COX6A1, COX6B1, COX7A2, COX8A, CPA2, CPN1, CPNE1, CPPED1, CPTP, CRAT, CREB3, CRELD2, CRIP2, CRTAP, CRTC1, CRTC2, CSK, CSNK2B, CSRP1, CST1, CST3, CSTB, CTDNEP1, CTIF, CTNNA2, CTNNBL1, CTNS, CTSA, CTSD, CTSF, CTSZ, CTU1, CUEDC2, CUTA, CXXC1, CYB561A3, CYB561D2, CYB5R1, CYB5R3, CYBA, CYBC1, CYGB, CYP27A1, CYSTM1, CZIB, DAD1, DALRD3, DAPK3, DBNDD1, DBNL, DBP, DCAF11, DCAF15, DCAF7, DCP1B, DCPS, DCTN1, DCXR, DDA1, DDB1, DDRGK1, DDT, DDX39A, DDX41, DDX54, DDX56, DECR2, DEF8, DEFB108B, DENND4B, DENND6B, DESI1, DET1, DEXI, DGAT1, DGCR6, DGCR6L, DGKQ, DGUOK, DHPS, DHRS4, DHRS4L2, DHRSX, DHX30, DHX34, DHX37, DIPK1B, DIS3L2, DISP2, DLGAP4, DLL3, DMAC2, DMAP1, DMWD, DNAAF3, DNAJC17, DNAJC30, DNAJC4, DNAL4, DNASE1L1, DNASE2, DNASE2B, DNLZ, DNM2, DNPEP, DNPH1, DNTTIP1, DOHH, DOK3, DOLK, DPAGT1, DPM2, DPM3, DPP7, DPP9, DRAP1, DRG2, DTNBP1, DTX2, DUS1L, DUSP22, DUSP23, DUSP3, DUSP4, DVL3, DYNC1H1, DYNC2I2, DYNLRB1, DYRK1B, E4F1, ECE2, ECH1, ECHS1, ECM1, ECSIT, EDC3, EDEM2, EDF1, EDNRB, EEF2KMT, EEFSEC, EFR3B, EFTUD2, EGFL8, EGLN2, EHD1, EHD4, EHMT2, EIF1, EIF2B4, EIF3CL, EIF3G, EIF3K, EIF4EBP1, EIF5A, EIF5AL1, EIF6, ELAC2, ELK1, ELMO2, ELOB, ELOF1, ELOVL1, ELP5, ELP6, EMC10, EMC3, EMC6, EMC9, EMD, EML2, EML3, EMP3, EN2, ENDOG, ENG, ENTPD6, ENTREP3, EPB41L3, EPHX1, EPN1, EPOR, EPS15L1, ERAL1, ERBB3, ERCC1, ERCC2, ERG28, ERGIC3, ERI3, ERP29, ESS2, ETFB, ETV2, EVI5L, EXOC3L2, EXOC7, EXOSC4, EXOSC5, F8A1, FAAP20, FADS3, FAH, FAHD2A, FAM124A, FAM167B, FAM174B, FAM174C, FAM186B, FAM222B, FAM234A, FAM3A, FAM50A, FAM78A, FAM89B, FARP2, FARS2, FARSA, FASTK, FASTKD4, FAU, FBRS, FBXL15, FBXO24, FBXO6, FBXO7, FBXW5, FCN3, FCRLB, FCSK, FDFT1, FDX2, FDXR, FEM1A, FGD1, FHL3, FIBP, FIS1, FITM2, FIZ1, FKBP2, FKBP4, FKBP8, FKBPL, FLAD1, FLII, FLOT1, FLYWCH1, FLYWCH2, FN3K, FN3KRP, FNTB, FOXP4, FOXRED2, FRS3, FTH1, FTL, FUOM, FUZ, FXR2, FXYD5, FYN, FZD9, FZR1, G6PC3, G6PD, GAA, GABARAP, GADD45GIP1, GALE, GALK1, GALM, GALT, GANAB, GAPDH, GAPDHS, GARIN2, GAS2L1, GAS7, GATA4, GATAD2A, GBA1, GBF1, GCAT, GCDH, GCHFR, GDF1, GDI1, GDPD5, GDPGP1, GEMIN7, GET3, GFER, GFUS, GGA1, GGA3, GGCX, GHDC, GIPC1, GJA4, GJB1, GLA, GLMP, GLYATL3, GM2A, GMDS, GMEB2, GMPPA, GMPPB, GMPR, GNAI2, GNAS, GNB2, GNG5, GNL1, GNPDA1, GNPTG, GORASP1, GPAA1, GPANK1, GPAT4, GPATCH3, GPI, GPR108, GPR137, GPR146, GPR4, GPRIN1, GPS1, GPS2, GPSM3, GPX1, GPX4, GRAMD1A, GREB1, GRINA, GRN, GRWD1, GSK3A, GSS, GSTK1, GSTM2, GSTM4, GSTO1, GSTP1, GSTZ1, GTF2F1, GTF2H4, GTPBP1, GUCD1, GUK1, GUSB, GYG2, GYPC, GYS1, H2AC20, H2AC4, H2AJ, H4C11, HACL2, HAGH, HAGHL, HAMP, HARS1, HAUS7, HAX1, HCFC1R1, HDAC10, HDAC11, HDAC6, HDDC3, HDGFL2, HEBP1, HECTD3, HEMK1, HES6, HEXA, HEXIM2, HGH1, HGS, HIGD2A, HINT2, HIPK2, HIRIP3, HLX, HM13, HMG20B, HMOX1, HMOX2, HOXB7, HOXC5, HOXC6, HOXD1, HOXD9, HPCAL1, HPS1, HPS4, HPS5, HPS6, HS1BP3, HS3ST2, HSBP1L1, HSD17B10, HSD17B14, HSD17B8, HSD3B7, HSF1, HSPA2, HSPA6, HSPB1, HSPBP1, HTRA2, HTRA4, HYAL2, HYI, HYKK, HYPK, ICAM1, ICAM2, ICAM3, IDH3B, IDH3G, IFFO1, IFI27L1, IFI27L2, IFI30, IFRD2, IFT27, IGFLR1, IGHMBP2, IGSF11, IGSF8, IHH, IKBKG, IL17RA, IL17RC, ILK, ILKAP, ILRUN, IMP3, IMP4, IMPDH1, INF2, INO80B, INO80E, INPP5K, INPPL1, INTS1, IP6K1, IPO13, IPO4, IRF2BP1, IRF3, IRF4, ISCA2, ISOC2, ITGB1BP1, ITIH3, ITPA, ITPK1, ITPKB, JAGN1, JARID2, JMJD4, JMJD8, JOSD2, JUND, KAT5, KAT7, KCNAB2, KCNIP3, KCNJ13, KCTD2, KDELR1, KDELR3, KHK, KHSRP, KIAA0930, KIAA1755, KIAA2013, KIF1C, KLC2, KLF15, KLF16, KLF2, KLHL21, KLHL22, KPTN, KRTCAP2, KXD1, L3MBTL2, LAGE3, LAMB2, LAMTOR1, LAMTOR2, LAMTOR4, LASP1, LBX2, LCMT1, LDHD, LDLRAD2, LDLRAP1, LENG1, LGALS1, LGALS3BP, LGI3, LHB, LIMD2, LIMK1, LIMS2, LIN37, LIX1L, LMAN2, LMF1, LMF2, LMNA, LMTK1, LONP1, LPCAT1, LPCAT3, LRCH4, LRFN3, LRMDA, LRPAP1, LRRC23, LRRC28, LRRC45, LRRC46, LRRC59, LRWD1, LSM10, LSM2, LSM4, LSM7, LST1, LTBR, LYL1, LYPLA2, LZTR1, LZTS1, MACROD1, MAD1L1, MAD2L1BP, MAF1, MAFF, MAGED2, MAGIX, MAL, MAMLD1, MAN2A2, MAN2B1, MANBAL, MANEAL, MAP1S, MAP2K2, MAP3K10, MAP3K11, MAP3K3, MAP3K6, MAP4, MAP4K2, MAPK3, MAPK7, MAPK8IP1, MAST2, MAVS, MAZ, MBD3, MBOAT7, MBP, MCAT, MCM5, MCOLN1, MCRIP1, MCRIP2, MCRS1, MCUR1, MDH2, MEA1, MECP2, MECR, MED12, MED15, MED16, MED24, MED25, MED27, MEF2D, MEGF8, MELTF, MEN1, MEPCE, METRN, METTL1, METTL25B, METTL26, MFGE8, MFSD12, MFSD2B, MGAT1, MGAT4B, MGAT5B, MGRN1, MGST3, MIA, MICAL1, MICAL3, MICOS13, MIEN1, MIF, MIIP, MLANA, MLEC, MLF2, MLLT1, MLPH, MLST8, MLX, MMP15, MMP17, MMP24, MNT, MOCS1, MOGS, MON1A, MOSPD3, MPDU1, MPG, MPI, MPND, MPRIP, MPV17, MPV17L2, MRM1, MRM3, MROH6, MRPL10, MRPL12, MRPL14, MRPL17, MRPL2, MRPL23, MRPL24, MRPL27, MRPL28, MRPL38, MRPL40, MRPL41, MRPL51, MRPL52, MRPL53, MRPL54, MRPL55, MRPL57, MRPS11, MRPS12, MRPS18A, MRPS18B, MRPS2, MRPS24, MRPS26, MRPS34, MRTFA, MSC, MSN, MSRA, MSRB1, MSRB2, MSTO1, MTCH1, MTFP1, MTFR1L, MTHFD1L, MTHFR, MTMR14, MTX1, MUL1, MVB12A, MVK, MVP, MXD4, MXRA7, MYDGF, MYG1, MYH14, MYO18A, MYO1C, MYO1E, MYO9B, MYPOP, MZT2A, MZT2B, NAA10, NAA38, NAA60, NACC1, NACC2, NAGA, NAGK, NAGLU, NAGPA, NANS, NAPA, NAPRT, NARF, NAT14, NAXE, NBL1, NCAPH2, NCKAP5L, NCKIPSD, NCLN, NCSTN, NDE1, NDUFA1, NDUFA11, NDUFA13, NDUFA2, NDUFA3, NDUFA7, NDUFA8, NDUFAF3, NDUFAF8, NDUFB10, NDUFB11, NDUFB2, NDUFB4, NDUFB7, NDUFB8, NDUFC1, NDUFS2, NDUFS3, NDUFS6, NDUFS7, NDUFS8, NDUFV1, NDUFV3, NECAB3, NEDD8, NELFCD, NELFE, NENF, NES, NEU1, NF2, NFKBIB, NFKBIE, NFKBIL1, NFYC, NHEJ1, NHERF2, NHLRC4, NHP2, NICOL1, NIT1, NKIRAS2, NLE1, NME1, NME1-NME2, NME2, NME3, NME4, NMRAL1, NMRK2, NMT1, NOC2L, NOC4L, NOL12, NOMO1, NOMO3, NOP10, NOP2, NOS3, NOSIP, NOTCH4, NOVA2, NPC2, NPLOC4, NPRL3, NQO1, NQO2, NR1H2, NR2C2AP, NR2F6, NR4A1, NRL, NRM, NRROS, NRSN2, NSFL1C, NSMCE1, NSUN5, NT5C, NT5M, NTHL1, NTMT1, NUBP1, NUBP2, NUCB1, NUDC, NUDCD3, NUDT1, NUDT14, NUDT22, NUDT3, NUP214, NUP62, NUP93, NUTF2, NXT1, NYX, OAZ1, OAZ3, OCA2, OCEL1, OGDH, OGFOD3, OGFR, OPA3, OPRL1, OR4D2, OR7C1, ORAI1, ORAI3, ORMDL2, OS9, OSGIN1, OST4, OTOA, OTUB1, OTUD5, OTUD7B, OVCA2, OXA1L, OXLD1, P2RX6, P2RY6, P4HB, PACS1, PACS2, PAF1, PAFAH1B3, PAGR1, PAK4, PAM16, PANK4, PAQR4, PAQR8, PARVA, PARVB, PATZ1, PAX3, PAXX, PBXIP1, PC, PCBD1, PCBP1, PCBP4, PCDH12, PCED1A, PCGF2, PCIF1, PCYT2, PDE6D, PDXP, PDZD11, PDZD7, PEA15, PEBP1, PEDS1, PELI3, PELP1, PEPD, PES1, PEX10, PEX14, PEX16, PEX19, PEX39, PFAS, PFDN2, PFDN6, PFKL, PFN1, PGAP6, PGLS, PGP, PHB1, PHF1, PHF23, PHKG2, PHLDA3, PHLPP1, PHPT1, PI4KB, PIAS4, PIGQ, PIGT, PIGU, PIK3CD, PIK3R2, PIM3, PIN1, PIP4K2A, PIP4K2B, PIP4P1, PIP5K1C, PIR, PITRM1, PKD1L1, PKIG, PKLR, PKM, PKMYT1, PKNOX2, PLA1A, PLA2G15, PLAT, PLBD2, PLD3, PLEKHA4, PLEKHB1, PLEKHH1, PLEKHJ1, PLEKHM2, PLEKHO2, PLOD1, PLOD3, PLPPR2, PLTP, PLVAP, PLXNB3, PLXND1, PMEL, PMF1, PML, PMM1, PNKD, PNKP, PNPLA6, PNPO, POLD2, POLD4, POLDIP2, POLDIP3, POLG, POLR1H, POLR2E, POLR2F, POLR2I, POLR2J, POLR2L, POLR3H, POLR3K, POLRMT, POMGNT1, POMGNT2, POMT2, POMZP3, POP7, POPDC3, POR, POU3F2, PPAN, PPARD, PPCDC, PPDPF, PPIB, PPIL2, PPM1F, PPM1H, PPOX, PPP1CA, PPP1R10, PPP1R11, PPP1R12C, PPP1R15A, PPP1R18, PPP1R9B, PPP2R1A, PPP2R5B, PPP2R5D, PPP5C, PPP6R1, PPT2, PQBP1, PRADC1, PRAF2, PRCC, PRDX5, PRDX6, PREB, PRELID1, PREX1, PRKACA, PRKCD, PRKCSH, PRMT1, PRMT2IP, PRMT7, PRPF31, PRPF6, PRR12, PRR13, PRR7, PRRC2A, PRRT4, PRXL2B, PSAP, PSEN2, PSENEN, PSMB10, PSMB3, PSMB4, PSMB5, PSMB6, PSMB7, PSMC4, PSMD4, PSMD8, PSME2, PSME3, PSMF1, PTBP1, PTCD1, PTCRA, PTDSS2, PTGDR2, PTGES2, PTMS, PTOV1, PTPA, PTPN1, PTPN18, PTPN23, PTPRH, PTPRS, PTRH1, PTTG1, PTTG1IP, PTTG2, PUF60, PUSL1, PYCARD, PYCR1, PYCR3, PYGB, PYGO2, QPCT, QPCTL, QPRT, QSOX1, QTRT1, R3HDM4, RAB11B, RAB17, RAB1B, RAB3A, RAB3C, RAB3IL1, RAB4B, RAB5B, RAB5C, RAB7A, RAB8A, RABAC1, RABGGTA, RABIF, RABL6, RAD23A, RALY, RAMP2, RAMP3, RANBP3, RANGAP1, RANGRF, RAPGEF1, RARA, RAVER1, RBCK1, RBM10, RBM14, RBM19, RBM23, RBM42, RBPMS, RBX1, RCC1L, RDH8, RECQL5, REEP4, REEP6, RELA, RENBP, REPIN1, RER1, RETREG2, RETREG3, RETSAT, REX1BD, REXO1, RFNG, RFT1, RFX1, RFXANK, RGR, RGS12, RGS19, RHBDD2, RHBDD3, RHBDF1, RHOBTB2, RHOC, RHOG, RHOJ, RILP, RILPL1, RIMBP3, RIN3, RING1, RIOX1, RIPOR1, RITA1, RMND5B, RNASEH2A, RNASEH2C, RNASEK, RNF10, RNF113A, RNF123, RNF157, RNF167, RNF181, RNF187, RNF208, RNF215, RNF24, RNF25, RNF31, RNF40, RNF5, RNH1, RNPEPL1, ROGDI, ROMO1, ROPN1, ROPN1B, RPAP1, RPL18, RPL28, RPN1, RPP21, RPP25, RPS15, RPS19BP1, RPS6KA4, RPTOR, RPUSD1, RPUSD2, RPUSD3, RRAGD, RRBP1, RRP1, RRP7A, RRP8, RRP9, RTF2, RTKN, RTL8A, RTL8C, RTN2, RUSF1, RUVBL2, RXRG, S100A1, S100A10, S100A11, S100A13, S100B, S1PR2, SAC3D1, SAFB, SAMD1, SAMM50, SAP30BP, SARS2, SART1, SAT2, SBF1, SCAF1, SCAMP2, SCAMP3, SCAMP4, SCAND1, SCAP, SCARB1, SCNM1, SCO2, SCRN2, SCYL1, SDC3, SDF2L1, SDHA, SDHAF1, SDR39U1, SDS, SDSL, SEC13, SEC14L1, SEC61B, SELENON, SELENOW, SEMA7A, SERF2, SERPINB6, SERTAD1, SETD1A, SF3A2, SF3B4, SF3B5, SFTPC, SFXN3, SGF29, SGSH, SGSM3, SGTA, SH2D3C, SH3BGRL3, SH3BP5L, SHARPIN, SHFL, SHISA4, SHISA5, SHKBP1, SHROOM1, SIGIRR, SIGMAR1, SIL1, SIPA1, SIRPA, SIRPB1, SIRT2, SIRT6, SIX5, SKIC2, SLC12A9, SLC19A1, SLC24A5, SLC25A1, SLC25A11, SLC25A18, SLC25A19, SLC25A23, SLC25A35, SLC25A39, SLC25A45, SLC25A6, SLC26A11, SLC26A6, SLC27A1, SLC27A3, SLC27A4, SLC27A5, SLC2A4RG, SLC2A6, SLC33A2, SLC35A4, SLC35B1, SLC35B2, SLC35C1, SLC35D2, SLC35F6, SLC35H1, SLC38A10, SLC38A12, SLC39A1, SLC39A3, SLC3A2, SLC45A2, SLC45A4, SLC46A1, SLC4A2, SLC50A1, SLC52A2, SLC5A6, SLC61A1, SLC66A1, SLC66A2, SLC67A1, SLC6A8, SLC7A5, SLC9A1, SLCO4A1, SLX1B, SLX9, SMAP2, SMARCA4, SMARCB1, SMCO3, SMDT1, SMG9, SMIM29, SMOX, SMPD1, SMPD4, SMUG1, SMYD5, SNAPC2, SND1, SNF8, SNRNP25, SNRNP35, SNRPA, SNRPB, SNRPC, SNRPD2, SNTA1, SNU13, SNX15, SNX17, SNX21, SNX8, SOD1, SORBS3, SORT1, SOWAHD, SOX12, SPATA2, SPATA20, SPATA2L, SPEF1, SPG21, SPHK2, SPI1, SPINDOC, SPIRE2, SPNS1, SPOUT1, SPR, SPRYD3, SPRYD4, SPSB2, SPTAN1, SQSTM1, SRA1, SRM, SRRD, SRRT, SRXN1, SSBP4, SSNA1, SSR4, SSU72, ST3GAL2, ST3GAL3, ST3GAL4, ST6GALNAC2, ST7, STARD3, STAT5A, STIMATE, STIP1, STK35, STOML1, STRADA, STRADB, STRN4, STUB1, STX10, STXBP1, STYXL1, SUFU, SUGP1, SUPT5H, SURF1, SUV39H1, SWSAP1, SYDE1, SYMPK, SYN3, SYNGR1, SYP, SYS1, SYT5, SYVN1, TAB1, TACO1, TACR2, TADA3, TAF10, TAF6, TAF6L, TAGLN2, TALDO1, TAMALIN, TANGO2, TAOK2, TAPBP, TARBP2, TARS2, TBC1D10B, TBC1D13, TBC1D16, TBC1D17, TBC1D20, TBC1D22A, TBC1D24, TBC1D9B, TBCB, TBCC, TBCD, TBKBP1, TBL2, TBL3, TBX2, TCEA2, TCIRG1, TCN2, TCOF1, TCTA, TEAD4, TECPR2, TECR, TEDC1, TEDC2, TELO2, TEN1, TESK1, TEX261, TEX264, TFAP2A, TFEB, TFIP11, TFPT, TGFB1I1, TGM2, THAP3, THAP4, THAP7, THAP8, THEM6, THEMIS2, THOC6, THOP1, THTPA, TICAM1, TIMM10, TIMM13, TIMM17B, TIMM22, TIMM29, TIMM44, TIMM50, TIMP1, TIMP2, TKT, TLCD1, TLE5, TLN1, TLNRD1, TM9SF1, TM9SF4, TMC6, TMCC2, TMCO2, TMED1, TMED9, TMEM101, TMEM109, TMEM115, TMEM120A, TMEM121, TMEM127, TMEM134, TMEM138, TMEM140, TMEM141, TMEM143, TMEM147, TMEM150A, TMEM151A, TMEM160, TMEM161A, TMEM164, TMEM175, TMEM177, TMEM179B, TMEM184B, TMEM187, TMEM198, TMEM201, TMEM205, TMEM208, TMEM214, TMEM219, TMEM220, TMEM222, TMEM223, TMEM229B, TMEM258, TMEM53, TMEM60, TMEM63B, TMEM94, TMSB10, TMUB1, TMUB2, TNFRSF14, TNFSF12, TNS2, TOLLIP, TOM1, TOM1L2, TOMM22, TOMM40, TOMM7, TOR2A, TP53I13, TPCN1, TPCN2, TPI1, TPM3, TPP1, TPRA1, TPRN, TRABD, TRADD, TRAF2, TRAF3IP2, TRAF7, TRAPPC1, TRAPPC12, TRAPPC2L, TRAPPC5, TRAPPC6A, TREX1, TRIB1, TRIB2, TRIM11, TRIM26, TRIM28, TRIM3, TRIM63, TRIOBP, TRIR, TRMT1, TRMT112, TRMT2A, TRMT61A, TRNP1, TRPC4AP, TRPT1, TRPV2, TSC2, TSC22D4, TSEN34, TSEN54, TSLIG3C, TSPAN10, TSPAN15, TSPAN4, TSPO, TSR2, TSR3, TSSC4, TTC38, TTI1, TTLL1, TTLL4, TTR, TTYH2, TTYH3, TUBA1B, TUBB, TUBB2A, TUBG1, TUFM, TUSC2, TUT1, TXN2, TXNL4A, TYR, TYRO3, TYROBP, U2AF2, UAP1L1, UBA1, UBA52, UBALD1, UBAP2L, UBB, UBC, UBE2C, UBE2D4, UBE2I, UBE2L3, UBE2M, UBE2S, UBE2V1, UBE3B, UBL4A, UBL5, UBL7, UBOX5, UBQLN4, UBTD1, UBXN6, UCK1, UFSP1, ULK3, UNC45A, UPP1, UQCC2, UQCC3, UQCR10, UQCR11, UQCRC1, UQCRQ, URM1, UROD, USB1, USE1, USF2, USP11, USP21, USP5, UXT, VAC14, VAMP2, VARS1, VARS2, VASP, VAT1, VAX2, VDAC1, VEGFB, VIM, VKORC1, VMAC, VPS16, VPS18, VPS25, VPS28, VPS33B, VPS35L, VPS37B, VPS37C, VPS4A, VPS52, VPS53, VPS72, VRK3, VTI1B, VWA1, WARS1, WBP1, WBP2, WDR1, WDR13, WDR18, WDR24, WDR25, WDR4, WDR46, WDR74, WDR81, WDR83, WDR83OS, WDTC1, WFDC10A, WFS1, WIPF3, WIZ, WRAP53, XAB2, XRCC1, XRCC6, YIF1A, YIF1B, YIPF1, YIPF2, YIPF3, YJU2, YPEL3, YWHAH, ZBTB42, ZBTB45, ZBTB9, ZC3H18, ZC3H3, ZC3H4, ZC3H7B, ZC3HC1, ZDHHC1, ZDHHC12, ZDHHC14, ZDHHC16, ZDHHC24, ZDHHC8, ZFAND2B, ZFAT, ZFPL1, ZFPM1, ZFYVE1, ZFYVE19, ZGPAT, ZMAT5, ZMYND12, ZNF142, ZNF205, ZNF213, ZNF341, ZNF358, ZNF362, ZNF408, ZNF414, ZNF444, ZNF446, ZNF524, ZNF526, ZNF574, ZNF575, ZNF579, ZNF580, ZNF593, ZNF628, ZNF668, ZNF672, ZNF687, ZNF688, ZNF768, ZNF777, ZNF787, ZNHIT1, ZNRD2, ZSCAN22, ZSWIM1, ZSWIM4
